Paper: PMC4538197
Gene lists read by software from the paper's tables and supplementary files (Rummagene). Names were converted to human gene symbols, whatever the organism studied; row order is not kept.

Column: ejhg2014279a.nxml--CGC_1
Caption: exception to this consistency, for which six CGCs reported a causal mutation in MYBPC3 (**Table 2**)  Diagnosis for 9 CARDIO patientsaTNNI3MYBPC3MYH7−PLN
Genes (6): GLA, LMNA, MYBPC3, MYH7, PLN, TNNI3

Column: ejhg2014279a.nxml--CGC_2; ejhg2014279a.nxml--CGC_3; ejhg2014279a.nxml--CGC_4; ejhg2014279a.nxml--CGC_5; ejhg2014279a.nxml--CGC_6; and 1 more
Caption: exception to this consistency, for which six CGCs reported a causal mutation in MYBPC3 (**Table 2**)  Diagnosis for 9 CARDIO patientsaTNNI3MYBPC3MYH7−PLN
Genes (5): LMNA, MYBPC3, MYH7, PLN, TNNI3
